Gene lists read by software from the paper's tables and supplementary files (Rummagene). Names were converted to human gene symbols, whatever the organism studied; row order is not kept.

Genes (10): KLK15, CD36, FABP4, ABCG1, ABCA1, SREBF1, LPL, CYP7A1, FAS, PPARA
Column: ECAM2012-678592.nxml--Gene
Caption: PCR system (Applied Biosystems, USA). The primers involved in the experiments were shown in **Table 1**  Sequences of the primers used in real-time PCRβ-ActinLXRαLXRβABCA1ABCG1ApoECYP7A1SREBP1LPLPGC-1βPPARγaP2ACCACOUCP-2CD36FAS

Paper: PMC3536358
